Paper: PMC6938761
Gene lists read by software from the paper's tables and supplementary files (Rummagene). Names were converted to human gene symbols, whatever the organism studied; row order is not kept.

Column: TCA-11-103-s003.docx-2-Gene
Caption: Table S1 Pathologic stage distribution of the LUAD patients according to the predominant histologic subtypes. Table S2 Pathologic stage distribution of the LUSC patients according to the predominant histologic subtypes. Table S3 Summary of concurrent and rare somatic mutations in oncogenic genes found in LUAD patients. Table S4 ALK fusions detected in 10 patients from our cohort  Click here for additional data file
Genes (7): MET, RB1, ERBB2, TP53, EGFR, RET, KRAS

Column: TCA-11-103-s003.docx-3-Gene
Genes (6): ERBB2, FGFR3, EGFR, NRG1, BRAF, RB1
